Paper: PMC8943259
Source: Rummagene, which extracts columns of genes from supplementary tables. Genes are given as human symbols even where the study used another organism, and not in the table's order.

Column: mmc1.docx-0-Antibody_1
Genes (11): CXCR3 CD4 SPN ITGA1 IL7R CD69 ICOS FCER2 CSF1R CTLA4 ITGAE
